Source: Rummagene, which extracts columns of genes from supplementary tables. Genes are given as human symbols even where the study used another organism, and not in the table's order.

Genes (5): THBS1, TNF, PC, MB, TH
Column: BMRI2016-3594517.nxml--Gene
Caption: pairs, our expanded network still can give paths to connect them. Tables 9 and **10**  Examples of gene-disease pairs found in GADTHBS1THMBTNFPC

Paper: PMC4961833
